Source: Rummagene, which extracts columns of genes from supplementary tables. Genes are given as human symbols even where the study used another organism, and not in the table's order.

Genes (25): TIMD4, CYP4F22, LRP2, CDSN, KMT2D, CD84, AVPI1, TNNT2, SIGLEC8, ASPG, CCK, PTGS2, COL9A3, TCEAL2, CT45A8, CLEC4M, TMEM213, CAV3, ARC, SERPINA9, CPT1B, CT45A6, ZNF331, GFI1, ZNF208
Column: sj-pdf-1-bmi-10.1177_11772719261461393.pdf-5-Unnamed_1

Genes (25): DPP6, NPL, PLA2G4E, FOXQ1, TUBB4A, DNASE2B, TTYH3, CFTR, FGF18, TCEAL7, CDCA7, CHI3L2, ORM1, CHRNA3, CAMP, PLA2G7, BICRA, ATF3, RS1, ITGAD, DEFB1, GPA33, ITGB3, ZNF831, SDK2
Column: sj-pdf-1-bmi-10.1177_11772719261461393.pdf-6-HOGA1

Genes (22): HLA-DRB4, NALF1, AARD, HLA-DQA2, FBP2, HTRA4, LOC124903391, PHEX, SLC7A4, SYPL2, POMK, OTOA, CT45A7, S100A1, HLA-C, IGFBP2, FABP4, GGACT, SMTNL2, GNAO1, NFATC2, CAPN12
Column: sj-pdf-1-bmi-10.1177_11772719261461393.pdf-7-BEAN1

Genes (28): CASP12, HSPG2, SLC1A3, CHRNA1, DMBT1, LOC124903220, SCML4, HSPB2, PTPN20, TRPM2, LILRB5, SYT15, BCL9, REM1, MMP9, C1QTNF2, ACSL6, PTCHD4, HLA-DQB2, LOC124907867, SLC6A20, HRH1, AQP5, HPR, CYP4F12, JAKMIP1, CHI3L1, LYPD3
Column: sj-pdf-1-bmi-10.1177_11772719261461393.pdf-8-LOC124905607

Genes (29): FAM124B, TSPAN10, ATP6V0D2, KRT13, FXYD4, KCNJ5, BIRC7, LIPG, BCAS1, SIGLEC14, HLA-DMA, CD209, C19orf33, TNNT1, PEAK3, HP, KLHL41, IPCEF1, SLC17A8, RAB3A, MDGA1, CHIT1, ZNF469, BIRC3, CD40LG, FAM169A, LTF, CT45A3, FASN
Column: sj-pdf-1-bmi-10.1177_11772719261461393.pdf-9-RGS9BP

Genes (7): IKZF3, RGS2, ADARB2, CSPG5, SLITRK2, DMRT2, FAM86B1
Column: sj-pdf-1-bmi-10.1177_11772719261461393.pdf-10-LY6K

Paper: PMC13775432
